Paper: PMC9287804
Source: Rummagene, which extracts columns of genes from supplementary tables. Genes are given as human symbols even where the study used another organism, and not in the table's order.

Column: mmc4.xls-sheet1-Table_S3_IPA_upstream_analysis_of_CamiCre_line_related_to_Figure_S3_sheet1
Caption: identified included upregulation of immediate-early genes (IEGs) such as Arc, Fos, Egr2, and Nr4a1 (**Table S3**)  Table S3. IPA upstream analysis of CamiCre line, related to Figure 4
Genes (579): ABCE1, ACTN4, ACVR1B, ACVR1C, ADAM10, ADAM19, ADCYAP1, ADCYAP1R1, ADORA2A, ADORA2B, ADRA1A, ADRA1B, ADRA1D, ADRM1, AFP, AGT, AGTR1, AHR, AIP, AKIRIN1, AKT1, ALOX15B, ANKS1A, APEX1, APOE, APP, AR, ARHGEF11, ARHGEF17, ARHGEF28, ARID1B, ASIP, ATF5, ATM, ATN1, ATP1A2, ATP8A2, ATXN7, AXIN1, B4GALNT1, BAMBI, BCL11B, BCL2L1, BCL3, BCO1, BCO2, BCR, BDNF, BHMT, BID, BIRC5, BMAL1, BMP10, BMP2, BMP7, BMX, BNIP3L, BPNT1, BRD2, BRD4, BTG3, BTNL2, C1QL1, C3AR1, C5, C5AR1, CASP8AP2, CASZ1, CCK, CCN3, CD160, CD28, CD38, CD3E, CD86, CDK2, CDK2AP1, CDK5R1, CDK5R2, CDK9, CDKN1B, CDKN2A, CDKN2B, CDO1, CDX1, CDX2, CEBPA, CEBPB, CERS3, CERS4, CHRM1, CHRM3, CHUK, CNPY2, CNPY3, COL18A1, CPT1B, CREB1, CREBBP, CREM, CRTAP, CRY1, CRY2, CSF1, CSF2, CSF3, CSNK1E, CST3, CTBP1, CTCF, CTNNB1, CTSG, CTSV, CUL3, CX3CL1, CYB5R4, CYFIP1, CYLD, CYP1A1, CYP1A2, CYP1B1, CYSLTR1, DAB2, DACH1, DEK, DGCR8, DICER1, DIO2, DLG4, DMD, DMP1, DNMT3A, DRD2, DTNA, DYNLRB1, DYRK2, E2F1, E2F2, E2F3, E2F5, EBF1, EBF2, EBI3, EGF, EGFR, EIF4B, ELAVL1, ELK1, ELK3, ELK4, ELL, ELOVL5, ENTPD1, EP300, EPGN, EPHB1, EPO, EPSTI1, ERBB2, ERC1, ESR1, ESR2, ETS2, EXOSC10, F2, FAIM, FAM168A, FAS, FBXO25, FBXO32, FGF14, FGF2, FGF7, FGFR2, FGFR4, FOS, FOXL2, FOXO1, FOXO3, FOXO4, FTL, FUT9, FYN, GAB2, GABRG2, GAD1, GADD45G, GAP43, GBX2, GCLM, GCNT1, GDF10, GDF2, GFAP, GFI1, GFM1, GFRA2, GHRL, GJA5, GNA15, GNAQ, GNMT, GPHA2, GPHB5, GRAP, GRHL2, GRIN3A, GRM5, GSK3A, GTF2H1, H1-1, HADHB, HDAC1, HDAC10, HDAC2, HDAC3, HDAC4, HDAC5, HDAC6, HDAC7, HDGF, HDLBP, HINT1, HLTF, HNRNPA2B1, HNRNPD, HNRNPF, HOXA1, HOXB2, HOXB6, HOXC8, HP, HPRT1, HRG, HSP90AA1, HSPG2, HTR7, HTT, ID2, ID3, IFNA4, IFNG, IGF1, IKBKB, IKBKG, IKZF2, IL10, IL10RA, IL13, IL17A, IL1A, IL1B, IL2, IL27, IL3, IL33, IL4, IL5, IL6, IL7, ING2, INHBA, INS, INSIG1, INSR, INTS11, IP6K1, IRAK4, IRF2BP1, IRF8, ITCH, ITGB1, ITGB3, ITK, JAK1, JPH2, JUN, JUNB, JUND, KCNJ6, KCNK9, KDM1A, KIFAP3, KIT, KLF3, KLF6, KLHL21, KMT2D, LCP2, LDB1, LHX1, LLGL2, LMO2, LY6E, MACROD1, MAML2, MAML3, MAP2K1, MAP3K8, MAP3K9, MAPK1, MAPK3, MAPK8IP2, MAPT, MAT1A, MAX, MBD3, MECOM, MED1, MEF2C, MEF2D, MEN1, MET, MICU1, MITF, MLXIP, MLXIPL, MMP1, MNT, MS4A1, MSI1, MTPN, MYC, MYCBP2, MYCN, MYO1A, MYO6, MYOC, MYOD1, MZB1, NCAM1, NCOA5, NCSTN, NEDD4, NFATC2, NFKB2, NFKBIA, NGF, NHP2, NIPBL, NKX2-1, NKX6-1, NMB, NMI, NOS2, NOTCH1, NOX4, NPS, NPVF, NR0B2, NR1H3, NR1H4, NR4A1, NR5A2, NRG1, NRG2, NRP1, NRTN, NSUN6, NTF4, NTS, NUPR1, OGA, OMG, ONECUT1, OSM, OTX2, P2RY11, PABPN1, PAFAH2, PARPBP, PAX3, PAX5, PAX8, PCYT2, PDCD1, PDE6B, PDGFRA, PDLIM2, PDPK1, PENK, PF4, PGR, PHLPP1, PHYH, PIAS4, PIK3R1, PLAAT3, PLCG1, PLEKHA1, PLEKHA2, PMAIP1, POLR2A, POMC, POU4F3, PPARA, PPARG, PPARGC1A, PPP1R1B, PPY, PRCC, PRDM1, PRDM16, PRKAA1, PRKAG3, PRKG1, PRKN, PRL, PSEN1, PSEN2, PSENEN, PSMB11, PSMB9, PTEN, PTGER1, PTGES2, PTGFR, PTK2B, PTPN11, PTPN3, PVALB, RAB5B, RAF1, RAMP3, RAN, RARG, RB1, RBL1, RBL2, RBM4, REL, RELA, REN, REST, RETNLB, RHO, RING1, RNF11, RNF111, RNF20, RNF40, RORA, RPL10, RPS6KB1, RUVBL1, S100A1, S100A8, S100A9, SAT1, SATB1, SBDS, SCAP, SCN1B, SCN7A, SDC4, SH3GLB1, SH3KBP1, SHC1, SHH, SIN3A, SIN3B, SIRT1, SIX1, SLC17A6, SLC17A7, SLC1A2, SLC26A1, SLC27A2, SLC2A4, SLC5A10, SLPI, SMAD3, SMAD4, SMAD7, SMARCA4, SMARCE1, SMURF2, SNAI1, SNCA, SND1, SOD1, SOX15, SOX2, SOX21, SOX4, SP1, SP2, SP3, SPARC, SPI1, SPIB, SPINT1, SPTBN1, SRD5A1, SREBF1, SRF, ST6GALNAC2, ST8SIA1, STAT3, STAT4, STAT5B, STAT6, STK16, STK40, STMN4, STRAP, STXBP1, STXBP2, SYMPK, TAB1, TAX1BP3, TBX2, TCF12, TCF3, TCF4, TCF7L2, TCL1A, TENM1, TET1, TFAP2A, TFAP2B, TFAP2C, TFAP4, TFDP2, TGFA, TGFB1, TGFB1I1, TGFB2, TGFBR2, TH, THPO, THRA, THRB, TIMP3, TJP1, TJP2, TLE1, TLR3, TLR9, TMSB4X, TNF, TNFSF11, TNNC1, TNNI1, TOR2A, TP53, TREM1, TREX1, TRIM17, TRIM24, TSC1, TSC2, TSHZ3, TXN, TYROBP, TYSND1, UBA6, UBE2V1, UBE3A, USF1, USP22, UXT, VEGFA, VIP, VLDLR, WBP1, WDTC1, WNT1, WNT3A, WT1, WWP1, YARS1, YBX1, YBX3, YY1, YY2, ZBED6, ZFYVE16, ZNF451

Column: mmc4.xls-sheet2-Unnamed_1
Caption: identified included upregulation of immediate-early genes (IEGs) such as Arc, Fos, Egr2, and Nr4a1 (**Table S3**)  Table S3. IPA upstream analysis of CamiCre line, related to Figure 4
Genes (26): ARC, CIART, CRIM1, CRYM, DGKA, EGR2, FOS, GADD45B, GADD45G, GPNMB, GPR12, HTR2C, KLF4, MCL1, MCM6, NPC2, NR4A1, OPRM1, PCDH19, PENK, REN, SLC19A1, SV2C, TGFBR1, TIPARP, TMEM74

Column: mmc5.xls-Sheet2-Unnamed_1
Caption: the T29-1 Cre+ hippocampus, estrogen receptor 1 (ESR1) signaling was suggested to be activated (**Table S4**)  Table S4. IPA upstream analysis for T29-1 line, related to Figure 4
Genes (29): BCL2, CDC42EP2, CIT, CLIC6, COBL, CYP26B1, CYP7B1, EFNB2, F12, GPER1, IL1B, INHBB, MAP3K13, MAPK8, NLK, PCDHB6, PRKCI, PTX3, RAD51B, RND3, RPL24, SESN1, STARD3, TACR3, THRB, TRIB3, TTR, UQCR11, WHRN
